Source: Rummagene, which extracts columns of genes from supplementary tables. Genes are given as human symbols even where the study used another organism, and not in the table's order.

Genes (11): CCR7, CD14, CD19, CD24, CD27, CD38, CD5, IL10, PTPRC, SDC1, SELL
Column: acn30002-0119-sd7.docx-0-Antigene
Caption: flow cytometry and statistics applied in this study are given in Data S1 and **Table S1**

Paper: PMC4338953
